Source: Rummagene, which extracts columns of genes from supplementary tables. Genes are given as human symbols even where the study used another organism, and not in the table's order.

Genes (49): ADGRE5 ANGPT2 ANGPTL2 CCL14 CCL2 CCL3 CCL4 CCL5 CD99 CLCF1 COL1A1 COL1A2 COL4A1 COL4A2 COL6A1 COL6A2 COL6A3 COMP FGF18 FGF2 FGF7 FN1 GAS6 GZMA IGF2 ITGB2 LAMA2 LAMA4 LAMB1 LAMB2 LAMC1 LGALS9 MDK MPZL1 NAMPT NCAM1 OSM PDGFA PDGFB PROS1 PTN SELL SPP1 THBS1 THBS2 THBS3 THBS4 TNF TNFSF14
Column: JCSM-14-2152-s005.xlsx-Others_to_FAPs-ligand_x
Caption: various interactions between major cell types, many of which involved FAPs (Figures 2A and **S2**)  Table S2. Comparison of cell–cell communications involving FAPs between Wagyu and Brahman  Click here for additional data file

Genes (18): ACKR2 AXL CD34 CD44 CD47 CD55 CD99 F2R FGFR1 ICAM1 IGF2R LRP1 LTBR MPZL1 NUCLEOLIN PDGFRA SDC2 TNFRSF1A
Column: JCSM-14-2152-s005.xlsx-Others_to_FAPs-receptor_x

Genes (18): ADGRE5 CD99 CRYGC FN1 IGF1 ITGB2 LIFR MPZ NAMPT NCAM1 OSM PROS1 PTN SELL SPP1 THBS1 TNF TNFSF14
Column: JCSM-14-2152-s005.xlsx-Others_to_FAPs-pathway_name_x

Genes (44): ADGRE5 ANGPT2 ANGPTL2 CCL14 CCL2 CCL3 CCL4 CCL5 CD99 COL1A1 COL1A2 COL4A1 COL4A2 COL6A1 COL6A2 COL6A3 COMP FGF18 FGF2 FGF7 FN1 GAS6 IGF2 ITGB2 LAMA2 LAMA4 LAMB1 LAMB2 LAMC1 LGALS9 MDK MPZL1 NAMPT NCAM1 OSM PDGFA PDGFB PROS1 PTN SELL SPP1 THBS1 THBS4 TNFSF14
Column: JCSM-14-2152-s005.xlsx-Others_to_FAPs-ligand_y

Genes (16): ACKR2 AXL CD34 CD44 CD47 CD55 CD99 FGFR1 ICAM1 IGF2R LRP1 LTBR MPZL1 NUCLEOLIN PDGFRA SDC2
Column: JCSM-14-2152-s005.xlsx-Others_to_FAPs-receptor_y

Genes (16): ADGRE5 CD99 CRYGC FN1 IGF1 ITGB2 MPZ NAMPT NCAM1 OSM PROS1 PTN SELL SPP1 THBS1 TNFSF14
Column: JCSM-14-2152-s005.xlsx-Others_to_FAPs-pathway_name_y

Genes (45): ADM ANGPTL1 ANGPTL2 APP BMP2 BMP4 BMP5 C4A CCL14 CD34 CD46 CD99 COL1A1 COL1A2 COL4A1 COL4A2 COL6A1 COL6A2 COL6A3 CSF1 CXCL12 CXCL3 DLK1 FGF18 FGF2 FN1 GAS6 ICAM1 IGF2 LAMA2 LAMA4 LAMB1 LAMB2 LAMC1 MIF MPZL1 NAMPT PROS1 PTN SEMA3C THBS1 TNXB VEGFA VEGFB WNT11
Column: JCSM-14-2152-s005.xlsx-FAPs_to_others-ligand_x

Genes (34): ACKR1 ACKR2 AXL C3AR1 CALCR CALCRL CCR1 CD36 CD44 CD47 CD74 CD99 CSF1R CXCR1 CXCR4 FGFR1 FGFR4 FLT1 FZD6 IGF2R ITGAL JAG1 KDR MPZL1 NOTCH1 NOTCH3 NUCLEOLIN PILRA SDC2 SDC3 SDC4 SELP SPN TLR4
Column: JCSM-14-2152-s005.xlsx-FAPs_to_others-receptor_x

Genes (15): APP CALCR CD34 CD46 CD99 CRYGC FN1 IGF1 MIF MPZ NAMPT PROS1 PTN THBS1 VEGFA
Column: JCSM-14-2152-s005.xlsx-FAPs_to_others-pathway_name_x

Genes (37): ADM ANGPTL1 ANGPTL2 APP BMP5 CCL14 CD34 CD46 CD99 COL1A1 COL1A2 COL4A1 COL4A2 COL6A1 COL6A2 COL6A3 CSF1 CXCL12 CXCL3 DLK1 FGF2 FN1 GAS6 ICAM1 IGF2 LAMA2 LAMA4 LAMB1 LAMB2 LAMC1 MIF MPZL1 NAMPT PROS1 PTN TNXB VEGFB
Column: JCSM-14-2152-s005.xlsx-FAPs_to_others-ligand_y

Genes (27): ACKR1 ACKR2 AXL CALCRL CCR1 CD44 CD74 CD99 CSF1R CXCR1 CXCR4 FGFR1 FGFR4 FLT1 IGF2R ITGAL JAG1 MPZL1 NOTCH3 NUCLEOLIN PILRA SDC2 SDC3 SDC4 SELP SPN TLR4
Column: JCSM-14-2152-s005.xlsx-FAPs_to_others-receptor_y

Genes (14): APP CALCR CD34 CD46 CD99 CRYGC FN1 IGF1 MIF MPZ NAMPT PROS1 PTN VEGFA
Column: JCSM-14-2152-s005.xlsx-FAPs_to_others-pathway_name_y

Genes (1583): AARSD1 AASDHPPT AATF ABAT ABHD11 ABLIM3 ABR ACAA2 ACADM ACADVL ACAP3 ACKR2 ACLY ACO2 ACSL3 ACTA2 ACTC1 ACTG1 ACTN4 ACYP1 ADAM10 ADAMTS1 ADAMTSL4 ADCK5 ADD3 ADGRE5 ADIPOR2 ADIRF ADK ADORA2B ADRM1 ADSL AEBP2 AFAP1 AFAP1L2 AFF1 AFF4 AHCTF1 AHCY AHNAK AIF1L AK2 AKAP13 AKAP9 AKIRIN2 AKR1A1 AKR1B1 AKR1B10 ALAD ALDH1A1 ALYREF AMOTL2 AMZ2 ANAPC11 ANGPTL2 ANKH ANP32A ANXA1 ANXA11 ANXA2 ANXA4 ANXA5 ANXA6 ANXA8L1 AP1M1 AP2A2 AP2S1 AP3B1 APEX1 API5 APIP APLP2 APOD APOE APP APPL2 ARAF ARF4 ARHGAP1 ARHGAP29 ARHGAP35 ARID4A ARL3 ARL6IP4 ARL6IP5 ARMC8 ARPC2 ARPC5 ARRB2 ARRDC2 ART3 ASB5 ATAD1 ATF3 ATG101 ATG13 ATIC ATOH8 ATOX1 ATP1A1 ATP1B3 ATP23 ATP2B1 ATP2B4 ATP5F1A ATP5F1B ATP5F1C ATP5F1D ATP5F1E ATP5IF1 ATP5MC1 ATP5MC2 ATP5MC3 ATP5ME ATP5MF ATP5MG ATP5MJ ATP5PB ATP5PF ATP5PO ATP6AP2 ATP6V0A1 ATP6V0B ATP6V1D ATP6V1E1 ATP6V1F AURKAIP1 AVPI1 AZIN1 B4GALT1 B9D1 B9D2 BABAM1 BAG1 BAG3 BAIAP2 BAX BAZ1A BAZ2B BCAR1 BCCIP BCKDHA BCL3 BDH2 BHLHE40 BIN1 BIRC5 BLCAP BLMH BLOC1S1 BMP4 BOC BOLA3 BRD3 BRWD1 BTBD3 BTC BTF3L4 BTG1 BZW2 C1GALT1C1 C1QBP C1QTNF1 C1QTNF3 C1QTNF5 C1QTNF7 C1R C5AR2 CALCOCO2 CALCR CALD1 CALM1 CALM2 CALM3 CALR CALU CAMK2B CAMK2N1 CAP2 CAPN2 CAPN6 CAPNS1 CAPRIN1 CARHSP1 CASK CAST CAT CAV1 CAVIN1 CAVIN2 CAVIN3 CBLB CBLN4 CBR4 CBX5 CBX7 CCAR1 CCDC112 CCDC117 CCDC80 CCDC88A CCDC91 CCDC93 CCND2 CCND3 CCPG1 CCSER2 CCT2 CCT3 CCT5 CCT7 CD109 CD151 CD320 CD46 CD47 CD63 CD81 CD9 CD99 CDC34 CDC42EP1 CDC42EP3 CDCA7L CDH13 CDH4 CDK13 CDK2AP1 CDKN1A CDKN1C CDV3 CERT1 CFAP20 CFDP1 CFL1 CHCHD4 CHD4 CHD7 CHMP4A CHMP5 CHODL CHPT1 CHRDL1 CHRDL2 CHRNA1 CHRNB1 CHRNG CIAO2B CIB1 CIRSR CITED2 CITED4 CKM CKS2 CLCC1 CLCF1 CLEC11A CLEC3B CLIC1 CLIC4 CLU CMC1 CMTM7 CNKSR3 CNN3 CNOT12 CNP CNRIP1 COA3 COL15A1 COL18A1 COL1A1 COL1A2 COL3A1 COL4A1 COL5A1 COL5A3 COL6A1 COL6A2 COL6A3 COL8A2 COMMD1 COMMD7 COMMD9 COPB1 COPE COPS6 COPS9 COPZ2 COQ10B CORO1C COX4I1 COX5A COX5B COX6B1 COX7A2 COX8A COXFA4 CPA5 CREB3L2 CREBZF CRIM1 CRIP1 CRYAB CRYBG3 CRYL1 CRYZ CSF1 CSGALNACT2 CSRP1 CST3 CST6 CTBP1 CTNNA1 CTNND1 CTSB CTSD CTSH CTSV CTSZ CTTNBP2NL CUEDC1 CUEDC2 CUL3 CUX1 CWC25 CXCL3 CXCR4 CXXC5 CYB5A CYB5R3 CYFIP1 CYLD CZIB DAAM1 DAP DARS1 DAZAP1 DBI DBN1 DCAF11 DCHS1 DCN DCTN1 DCTN3 DDA1 DDB1 DDIT4 DDRGK1 DDT DDX1 DDX19A DDX21 DDX27 DDX31 DDX3X DDX5 DEGS1 DENND2B DERL1 DES DGCR6L DHRS7 DKC1 DKK3 DLK1 DLL1 DNAJA1 DNAJB11 DNAJC1 DNAJC12 DNAJC13 DNAJC2 DNAJC21 DNAJC4 DNAJC7 DNMT1 DOHH DPH5 DPY30 DPYSL2 DR1 DRG1 DTD1 DUS2 DUSP1 DUSP10 DUSP6 DUT DYNC1H1 DYNLL1 DYNLT3 EBNA1BP2 ECE1 ECH1 ECHS1 ECM1 ECM2 EDEM3 EDF1 EEA1 EEF1A1 EEF1B2 EEF1D EEF1G EEF2 EFHD2 EFL1 EGFL8 EGLN3 EHD1 EIF1 EIF1B EIF3A EIF3D EIF3F EIF3G EIF3I EIF4A1 EIF4E2 EIF4G2 EIF5 EIF5A EIPR1 ELF1 ELMO1 EMC7 EMP1 EMP3 EMX2 ENC1 ENO1 ENO3 ENOPH1 ENY2 EPDR1 EPS15L1 ERBIN ERF ERRFI1 ESD ETF1 ETFA ETS1 ETS2 EVI5L EXOSC4 EZH2 EZR F3 FABP3 FADS3 FAHD2A FAM107B FAM174A FAM177A1 FAM181B FAM204A FAM89B FASTK FBL FBLN1 FBLN2 FBXO10 FBXO3 FBXO34 FBXO9 FBXW8 FCGRT FERMT2 FEZ1 FGF18 FGFR4 FGL2 FH FHL1 FIBP FILIP1L FIS1 FITM1 FLNA FLNB FLNC FMOD FN1 FNDC3A FNDC3B FNDC5 FRA10AC1 FRMD4B FRMD6 FSCN1 FSTL1 FTH1 FTL FUCA1 FUNDC2 FUS FXYD5 FXYD6 FZD2 G3BP1 G6PC3 GABARAPL2 GADD45A GADD45B GADD45G GADD45GIP1 GAPDH GAS2L1 GATD3 GCSH GEMIN8 GET1 GET3 GFM1 GFPT2 GFRA1 GFUS GGNBP2 GGTA1 GKAP1 GLIPR2 GLOD4 GLRX3 GLUL GNAI2 GNG11 GNG5 GNL3 GNS GOPC GOT2 GPANK1 GPATCH2 GPC1 GPM6B GPSM2 GPX1 GPX4 GRINA GSN GSPT1 GSTM3 GSTT1 GTF2I GTPBP4 GUCD1 GYPC GYS1 H2AJ H2AZ1 H2AZ2 H3-3A H3-3B HACD1 HACD2 HAX1 HBP1 HCFC1R1 HCFC2 HDAC11 HDAC2 HDHD5 HEG1 HERPUD1 HES1 HEXIM1 HEYL HIGD2A HIKESHI HINT1 HINT2 HIPK3 HM13 HMGB2 HMGB3 HMGN1 HNRNPA1 HNRNPAB HNRNPDL HNRNPK HNRNPL HNRNPR HNRNPU HOOK2 HP1BP3 HPF1 HR HRAS HSD17B10 HSD17B4 HSDL2 HSP90AB1 HSP90B1 HSPA14 HSPA1A HSPA2 HSPA5 HSPA8 HSPB1 HSPB2 HSPB8 HSPBP1 HSPD1 HSPE1 HSPH1 HTRA1 HTRA3 HYOU1 ID2 ID4 IDH3A IDH3B IDH3G IER3 IER5L IFI27 IFI6 IFITM3 IFNGR1 IFRD2 IFT25 IGF2 IGFALS IGFBP5 IGFBP6 IGFBP7 IGSF3 IGSF8 IL17RA IL6ST ILF2 ING2 ING4 INPPL1 INTS11 IPO5 IPO9 IQGAP1 IQSEC1 IRF2BP2 ISCU ISLR ISOC2 ITGA5 ITGA7 ITIH5 ITM2B ITM2C ITPA ITPRID2 IVNS1ABP JAG1 JAM2 JAM3 JARID2 JMJD1C JOSD2 JPT1 JPT2 JSRP1 JUNB JUND JUP KANK2 KARS1 KAT2B KATNA1 KCMF1 KCTD3 KDELR1 KDELR2 KDELR3 KDM4A KDM5B KDM6B KIDINS220 KIF2A KIF5B KLF10 KLF3 KLF4 KLF5 KLF6 KLHDC3 KLHL24 KLHL41 KLK10 KNOP1 KRAS KRCC1 KRTCAP2 KXD1 LAMA2 LAMC1 LAMP1 LAMTOR2 LAP3 LAPTM4A LAPTM4B LARP1 LARP4 LARP7 LDB1 LDHA LDHB LEPROTL1 LGALS1 LGALS3 LGALS3BP LHFPL2 LIMA1 LIMS2 LIX1 LMCD1 LMF1 LMNA LMNB2 LMO4 LNPK LRCH1 LRRC8A LRRFIP1 LRRN1 LRRN4CL LSM12 LSM4 LSM7 LSM8 LTBP1 LTBP3 LTBP4 LUC7L LUM LYRM4 MACROD1 MAFF MAFG MAGED2 MAGT1 MAL MAN1A1 MAN1C1 MANBAL MANF MAP1A MAP1B MAP2K2 MAP2K3 MAP4 MAP7D1 MAPK6 MARCKS MARCKSL1 MARVELD1 MATN2 MBNL1 MBNL2 MCL1 MCM7 MCRIP1 MCRS1 MDFIC MDH2 MED13L MED21 MED25 MED30 MEDAG MEGF10 MEST METRNL MEX3C MFAP2 MFAP5 MFGE8 MGP MGST1 MGST3 MICOS13 MICU1 MICU2 MID1IP1 MIF MIF4GD MINDY2 MIPEP MIX23 MLIP MMP14 MMP15 MMP2 MNAT1 MOB1B MOB2 MOB4 MORF4L1 MPRIP MRC2 MRGPRF MRPL11 MRPL12 MRPL13 MRPL20 MRPL21 MRPL23 MRPL27 MRPL38 MRPL39 MRPL41 MRPL43 MRPL45 MRPL57 MRPL58 MRPL9 MRPS14 MRPS16 MRPS21 MRPS25 MRPS33 MRPS6 MSH6 MSN MSRA MSRB1 MT-ATP6 MT-CO1 MT-CO2 MT-ND1 MT-ND2 MT-ND4L MT-ND5 MT-ND6 MT2A MT3 MTCH2 MTDH MTF2 MTREX MTSS1 MXI1 MXRA8 MYADM MYC MYCBP MYF5 MYF6 MYL11 MYL12B MYMK MYO1C MYOC MYOD1 MYOF MYOG NAA10 NAA20 NACA NAP1L4 NBEAL1 NCALD NCAM1 NCBP2 NCOA1 NCOR2 NDFIP2 NDRG1 NDUFA10 NDUFA11 NDUFA2 NDUFA7 NDUFA8 NDUFAB1 NDUFB1 NDUFB10 NDUFB2 NDUFB3 NDUFB5 NDUFB6 NDUFB8 NDUFC1 NDUFC2 NDUFS2 NDUFS3 NDUFS4 NDUFS5 NDUFS6 NDUFS8 NDUFV2 NDUFV3 NEDD4L NES NET1 NFE2L1 NFIA NFIB NFIC NFIX NFKB2 NFKBIA NFKBIZ NHP2 NIBAN1 NID2 NIFK NIPBL NIPSNAP3A NKTR NME1 NME2 NOL3 NOP10 NOP56 NOP58 NOTCH3 NPAS2 NPDC1 NPM1 NPPC NPTN NPTXR NR3C1 NR4A1 NREP NRP1 NT5C NT5C3B NT5E NTAN1 NTHL1 NTN5 NUB1 NUCLEOLIN NUDC NUDCD3 NUDT22 NUDT3 NUMBL NUP214 NUTF2 NXT1 OAZ1 OAZ2 ODC1 ODF2 ODF2L OGN OLA1 OLFML2A OLFML2B OLFML3 OPTN OSTC OTULINL P4HA1 P4HB PA2G4 PABPN1 PACS1 PACSIN2 PAICS PAIP2 PAK1IP1 PAK2 PAK3 PAN3 PARD3 PARK7 PARM1 PARP1 PBRM1 PCBP2 PCBP4 PCNA PCOLCE PDCD10 PDCD4 PDCD5 PDCD7 PDE2A PDE6D PDIA6 PDK4 PDLIM2 PDLIM4 PDS5B PDZD8 PEA15 PEBP1 PEG10 PFDN2 PFDN6 PFN1 PGP PHB1 PHB2 PHLDB1 PIEZO1 PIK3R1 PIM3 PIN1 PITPNB PJA2 PKD2 PKDCC PKIA PLAT PLBD2 PLCB4 PLEC PLEKHA3 PLEKHO1 PLIN2 PLIN3 PLK2 PLLP PLP2 PLPP1 PLPP3 PLS3 PMF1 PMP22 PNO1 PODN POLR1E POLR1F POLR2E POLR2G POLR2I PON2 POPDC3 PPA1 PPDPF PPFIBP1 PPIC PPP1CA PPP1CB PPP1R10 PPP1R1B PPP1R35 PPP2R1A PPP2R3A PPP2R5C PPP2R5E PPTC7 PRCC PRDX1 PRDX2 PRDX4 PRELID1 PRELP PREX1 PRKAR1B PRMT1 PRPF18 PRR5 PRXL2B PSEN1 PSENEN PSMA6 PSMA7 PSMB4 PSMC6 PSMD14 PSMD2 PSMD6 PSME2 PSMG3 PSMG4 PTBP2 PTGDS PTGIS PTGR1 PTK2 PTMS PTOV1 PTPMT1 PTPN11 PTPN2 PTPN6 PTPRE PUF60 PUM1 PURB PUSL1 PXDN PXK PXN PYGL QDPR QKI RAB10 RAB11B RAB12 RAB31 RAB3IP RAB5A RAB8B RAC1 RACGAP1 RACK1 RAD50 RALA RALBP1 RALGPS2 RAMAC RAMP2 RAN RANBP1 RAP1A RAP1B RAP2B RAPSN RARRES2 RASD1 RASGEF1B RASSF4 RASSF8 RB1 RBBP6 RBFOX2 RBM24 RBM3 RBM38 RBM4 RBMS1 RBMX RBP4 RBPJ RCC1 RCC2 RCN2 RELA REM1 RESF1 RET REX1BD RGCC RHOBTB3 RHOC RHOJ RIF1 RLF RNASE4 RNASEH2B RNASEH2C RND1 RND3 RNF126 RNF135 RNF181 RNF19A RNF214 RNH1 RNMT RNPEPL1 RPA3 RPF1 RPL10 RPL10A RPL11 RPL12 RPL13 RPL13A RPL14 RPL15 RPL18 RPL18A RPL22L1 RPL24 RPL27 RPL27A RPL28 RPL29 RPL3 RPL31 RPL35 RPL35A RPL36 RPL36A RPL3L RPL4 RPL5 RPL6 RPL7 RPL7A RPL8 RPLP0 RPLP2 RPS10 RPS11 RPS13 RPS14 RPS15A RPS17 RPS18 RPS19 RPS2 RPS21 RPS23 RPS26 RPS27A RPS28 RPS3 RPS3A RPS5 RPS6 RPS7 RPS8 RPS9 RPSA RRAGC RRAS RRAS2 RSL1D1 RTF2 RTKN RTN4 RUVBL1 RYK S100A10 S100A11 S100A13 S100A14 S100A2 S100A4 S100B S1PR1 SARNP SAT1 SBNO1 SC5D SCAF4 SCAND1 SCARB2 SCCPDH SCNM1 SCRIB SDAD1 SDC2 SDC4 SDHAF2 SEC11A SEC11C SEC14L1 SEC62 SECISBP2L SEH1L SELENOT SEMA6A SEPTIN2 SEPTIN4 SEPTIN6 SEPTIN7 SEPTIN9 SERBP1 SERF1A SERINC1 SERINC2 SERPINE1 SERPINF1 SERPING1 SERPINH1 SERTAD1 SERTAD3 SESTD1 SET SF3B3 SF3B5 SFRP4 SFRP5 SGCA SGCB SGCE SGMS1 SH3BGR SH3BGRL3 SH3GLB1 SH3YL1 SHC1 SIAH1 SIRT1 SIRT2 SIX2 SLC1A5 SLC20A1 SLC25A11 SLC25A24 SLC25A26 SLC25A28 SLC25A3 SLC25A4 SLC25A5 SLC25A51 SLC25A6 SLC29A1 SLC35E4 SLC38A2 SLC44A2 SLC4A7 SLC75A1 SLCO4A1 SLK SMARCA4 SMARCA5 SMARCB1 SMARCC1 SMARCD2 SMC6 SMDT1 SNAI2 SNCA SNF8 SNRNP25 SNRNP40 SNRPB SNRPC SNRPD1 SNRPD2 SNRPD3 SNRPF SNRPN SNX17 SNX2 SNX4 SNX9 SOD1 SOD2 SORBS3 SOX4 SPAG9 SPARC SPARCL1 SPART SPATS2L SPCS3 SPG21 SPOCK2 SPON2 SPRY1 SPSB1 SPSB3 SPSB4 SPTAN1 SPTBN1 SRFBP1 SRI SRP14 SRPRA SRSF5 SRSF7 SS18 SSR3 SSR4 SSRP1 ST3GAL4 ST3GAL5 ST8SIA1 STAC3 STAM2 STAT3 STK24 STK25 STK38 STMN1 STMP1 STOM STX11 STX2 STX8 SUDS3 SUGT1 SULT1A1 SUMO3 SVBP SVIL SYF2 SYNC SYNCRIP SYNE1 SYNE2 SYTL2 TADA2A TAF10 TAGLN2 TALDO1 TANC1 TAX1BP3 TBCB TBL1XR1 TCEA1 TCEA2 TCF12 TDRD6 TFB2M TFDP2 TFG TFPI2 TGFB2 TGFBR3 TGIF1 TGM2 THBS1 THRA THY1 THYN1 TIMELESS TIMM10 TIMM13 TIMM17B TIMM44 TIMP2 TIMP3 TIPARP TLE4 TLE5 TLN1 TM2D1 TM4SF1 TM7SF2 TMA7 TMBIM1 TMBIM4 TMCO1 TMED4 TMEM109 TMEM11 TMEM126A TMEM131L TMEM170A TMEM204 TMEM223 TMEM256 TMEM263 TMEM41B TMEM43 TMEM47 TMEM65 TMOD3 TMSB10 TMSB4X TNFRSF12A TNFRSF1A TNIP1 TNNC1 TNNI1 TNNT3 TNS1 TNXB TOMM40 TOMM70 TOPORS TP53INP1 TPD52 TPM1 TPM4 TPRG1L TPRKB TPT1 TRA2B TRAF4 TRAPPC5 TRDMT1 TRIM25 TRIM28 TRIM47 TRIM8 TRIO TRIP10 TRIP12 TRIR TRMT10C TRNAU1AP TRPT1 TSC22D1 TSC22D3 TSC22D4 TSG101 TSKU TSPAN5 TSPAN6 TSPAN7 TSPO TSR2 TSSC4 TTC1 TTLL7 TTYH2 TUBA1A TUBA1B TUBB4B TXN TXNDC17 TXNIP UBA52 UBALD1 UBALD2 UBB UBE2D2 UBE2E1 UBE2E3 UBE2F UBE2L3 UBE2N UBE2Q1 UBE2T UBFD1 UBL3 UBN1 UBR7 UBXN1 UBXN4 UCHL3 UGCG UGP2 UHRF1 ULK1 UQCC2 UQCR11 UQCRB UQCRC1 UQCRFS1 URB1 USE1 USP14 USP53 USP7 USP8 UTP18 UXT VAMP5 VAMP8 VAPA VASH2 VASP VAT1 VAV3 VCAN VCL VCP VDAC2 VGLL2 VIM VIRMA VKORC1 VMA21 VPS25 VPS29 VPS35 VPS4B VSIG10L VSTM4 WBP2 WBP4 WDR1 WDR11 WDR74 WIPI2 WRNIP1 XPO1 YBX1 YES1 YPEL3 YTHDC1 YTHDF2 YWHAE ZBTB1 ZBTB18 ZC3H10 ZCCHC17 ZFAND2A ZFAND5 ZFAND6 ZFP36 ZFP36L2 ZFYVE21 ZMIZ1 ZMYND11 ZNF106 ZNF609 ZNHIT1 ZYX
Column: JCSM-14-2152-s001.xlsx-Table_S5-Unnamed_0
Caption: their diversity, MCs were further separated into six clusters (MC C1–C6) (Figure 4A; Table **S5**)  Table S5. DEGs among all MC clusters  Click here for additional data file

Genes (1572): AARSD1 AASDHPPT AATF ABAT ABHD11 ABLIM3 ABR ACAA2 ACADM ACADVL ACAP3 ACKR2 ACLY ACO2 ACSL3 ACTA2 ACTC1 ACTG1 ACTN4 ACYP1 ADAM10 ADAMTS1 ADAMTSL4 ADCK5 ADD3 ADGRE5 ADIPOR2 ADIRF ADK ADORA2B ADRM1 ADSL AEBP2 AFAP1 AFAP1L2 AFF1 AFF4 AHCTF1 AHCY AHNAK AIF1L AK2 AKAP13 AKAP9 AKIRIN2 AKR1A1 AKR1B1 ALAD ALDH1A1 ALYREF AMOTL2 AMZ2 ANAPC11 ANGPTL2 ANKH ANP32A ANXA1 ANXA11 ANXA2 ANXA4 ANXA5 ANXA6 ANXA8L1 AP1M1 AP2A2 AP2S1 AP3B1 APEX1 API5 APIP APLP2 APOD APOE APP APPL2 ARAF ARF4 ARHGAP1 ARHGAP29 ARHGAP35 ARID4A ARL3 ARL6IP4 ARL6IP5 ARMC8 ARPC2 ARPC5 ARRB2 ARRDC2 ART3 ASB5 ATAD1 ATF3 ATG101 ATG13 ATIC ATOH8 ATOX1 ATP1A1 ATP1B3 ATP23 ATP2B1 ATP2B4 ATP5F1A ATP5F1B ATP5F1C ATP5F1D ATP5F1E ATP5IF1 ATP5MC1 ATP5MC2 ATP5MC3 ATP5ME ATP5MF ATP5MG ATP5MJ ATP5PB ATP5PF ATP5PO ATP6AP2 ATP6V0A1 ATP6V0B ATP6V1D ATP6V1E1 ATP6V1F AURKAIP1 AVPI1 AZIN1 B4GALT1 B9D1 B9D2 BABAM1 BAG1 BAG3 BAIAP2 BAX BAZ1A BAZ2B BCAR1 BCCIP BCKDHA BCL3 BDH2 BHLHE40 BIN1 BIRC5 BLCAP BLMH BLOC1S1 BMP4 BOC BOLA3 BRD3 BRWD1 BTBD3 BTC BTF3L4 BTG1 BZW2 C1GALT1C1 C1QBP C1QTNF1 C1QTNF3 C1QTNF5 C1QTNF7 C1R C5AR2 CALCOCO2 CALCR CALD1 CALM1 CALM2 CALM3 CALR CALU CAMK2B CAMK2N1 CAP2 CAPN2 CAPN6 CAPNS1 CAPRIN1 CARHSP1 CASK CAST CAT CAV1 CAVIN1 CAVIN2 CAVIN3 CBLB CBLN4 CBR4 CBX5 CBX7 CCAR1 CCDC112 CCDC117 CCDC80 CCDC88A CCDC91 CCDC93 CCND2 CCND3 CCPG1 CCSER2 CCT2 CCT3 CCT5 CCT7 CD109 CD151 CD320 CD46 CD47 CD63 CD81 CD9 CD99 CDC34 CDC42EP1 CDC42EP3 CDCA7L CDH13 CDH4 CDK13 CDK2AP1 CDKN1A CDKN1C CDV3 CERT1 CFAP20 CFDP1 CFL1 CHCHD4 CHD4 CHD7 CHMP4A CHMP5 CHODL CHPT1 CHRDL1 CHRDL2 CHRNA1 CHRNB1 CHRNG CIAO2B CIB1 CIRSR CITED2 CITED4 CKM CKS2 CLCC1 CLCF1 CLEC11A CLEC3B CLIC1 CLIC4 CLU CMC1 CMTM7 CNKSR3 CNN3 CNOT12 CNP CNRIP1 COA3 COL15A1 COL18A1 COL1A1 COL1A2 COL3A1 COL4A1 COL5A1 COL5A3 COL6A1 COL6A2 COL6A3 COL8A2 COMMD1 COMMD7 COMMD9 COPB1 COPE COPS6 COPS9 COPZ2 COQ10B CORO1C COX4I1 COX5A COX5B COX6B1 COX7A2 COX8A COXFA4 CPA5 CREB3L2 CREBZF CRIM1 CRIP1 CRYAB CRYBG3 CRYL1 CRYZ CSF1 CSGALNACT2 CSRP1 CST3 CST6 CTBP1 CTNNA1 CTNND1 CTSB CTSD CTSH CTSV CTSZ CTTNBP2NL CUEDC1 CUEDC2 CUL3 CUX1 CWC25 CXCL3 CXCR4 CXXC5 CYB5A CYB5R3 CYFIP1 CYLD CZIB DAAM1 DAP DARS1 DAZAP1 DBI DBN1 DCAF11 DCHS1 DCN DCTN1 DCTN3 DDA1 DDB1 DDIT4 DDRGK1 DDT DDX1 DDX19A DDX21 DDX27 DDX31 DDX3X DDX5 DENND2B DERL1 DES DGCR6L DHRS7 DKC1 DKK3 DLK1 DLL1 DNAJA1 DNAJB11 DNAJC1 DNAJC12 DNAJC13 DNAJC2 DNAJC21 DNAJC4 DNAJC7 DNMT1 DOHH DPH5 DPY30 DPYSL2 DR1 DRG1 DTD1 DUS2 DUSP1 DUSP10 DUSP6 DUT DYNC1H1 DYNLL1 DYNLT3 EBNA1BP2 ECE1 ECH1 ECHS1 ECM1 ECM2 EDEM3 EDF1 EEA1 EEF1A1 EEF1B2 EEF1D EEF1G EEF2 EFHD2 EFL1 EGFL8 EGLN3 EHD1 EIF1 EIF1B EIF3A EIF3D EIF3F EIF3G EIF3I EIF4A1 EIF4E2 EIF4G2 EIF5 EIF5A EIPR1 ELF1 ELMO1 EMC7 EMP1 EMP3 EMX2 ENC1 ENO1 ENO3 ENOPH1 ENY2 EPDR1 EPS15L1 ERBIN ERF ERRFI1 ESD ETF1 ETFA ETS1 ETS2 EVI5L EXOSC4 EZH2 EZR F3 FABP3 FADS3 FAHD2A FAM107B FAM174A FAM177A1 FAM181B FAM204A FAM89B FASTK FBL FBLN1 FBLN2 FBXO3 FBXO34 FBXO9 FBXW8 FCGRT FERMT2 FEZ1 FGF18 FGFR4 FGL2 FH FHL1 FIBP FILIP1L FIS1 FITM1 FLNA FLNB FLNC FMOD FN1 FNDC3A FNDC3B FNDC5 FRA10AC1 FRMD4B FRMD6 FSCN1 FSTL1 FTH1 FTL FUCA1 FUNDC2 FUS FXYD5 FXYD6 FZD2 G3BP1 G6PC3 GABARAPL2 GADD45A GADD45B GADD45G GADD45GIP1 GAPDH GAS2L1 GATD3 GCSH GEMIN8 GET1 GET3 GFM1 GFPT2 GFRA1 GFUS GGNBP2 GGTA1 GKAP1 GLIPR2 GLOD4 GLRX3 GLUL GNAI2 GNG11 GNG5 GNL3 GNS GOPC GOT2 GPANK1 GPATCH2 GPC1 GPM6B GPSM2 GPX1 GPX4 GRINA GSN GSPT1 GSTM3 GSTT1 GTF2I GTPBP4 GUCD1 GYPC GYS1 H2AJ H2AZ1 H2AZ2 H3-3A H3-3B HACD1 HACD2 HAX1 HBP1 HCFC1R1 HCFC2 HDAC11 HDAC2 HDHD5 HEG1 HERPUD1 HES1 HEXIM1 HEYL HIGD2A HIKESHI HINT1 HINT2 HIPK3 HM13 HMGB2 HMGB3 HMGN1 HNRNPA1 HNRNPAB HNRNPDL HNRNPK HNRNPL HNRNPR HNRNPU HOOK2 HP1BP3 HPF1 HR HRAS HSD17B10 HSD17B4 HSDL2 HSP90AB1 HSP90B1 HSPA14 HSPA1A HSPA2 HSPA5 HSPA8 HSPB1 HSPB2 HSPB8 HSPBP1 HSPD1 HSPE1 HSPH1 HTRA1 HTRA3 HYOU1 ID2 ID4 IDH3A IDH3B IDH3G IER3 IER5L IFI27 IFI6 IFITM3 IFNGR1 IFRD2 IGF2 IGFALS IGFBP5 IGFBP6 IGFBP7 IGSF3 IGSF8 IL17RA IL6ST ILF2 ING2 ING4 INPPL1 INTS11 IPO5 IPO9 IQGAP1 IQSEC1 IRF2BP2 ISCU ISLR ISOC2 ITGA5 ITGA7 ITIH5 ITM2B ITM2C ITPA ITPRID2 IVNS1ABP JAG1 JAM2 JAM3 JARID2 JMJD1C JOSD2 JPT1 JPT2 JSRP1 JUNB JUND JUP KANK2 KARS1 KAT2B KATNA1 KCMF1 KCTD3 KDELR1 KDELR2 KDELR3 KDM4A KDM5B KDM6B KIDINS220 KIF2A KIF5B KLF10 KLF3 KLF4 KLF5 KLF6 KLHDC3 KLHL24 KLHL41 KNOP1 KRAS KRCC1 KRTCAP2 KXD1 LAMA2 LAMC1 LAMP1 LAMTOR2 LAP3 LAPTM4A LAPTM4B LARP1 LARP4 LARP7 LDB1 LDHA LDHB LEPROTL1 LGALS1 LGALS3 LGALS3BP LHFPL2 LIMA1 LIMS2 LIX1 LMCD1 LMF1 LMNA LMNB2 LMO4 LNPK LRCH1 LRRC8A LRRFIP1 LRRN1 LRRN4CL LSM12 LSM4 LSM7 LSM8 LTBP1 LTBP3 LTBP4 LUC7L LUM LYRM4 MACROD1 MAFF MAFG MAGED2 MAGT1 MAL MAN1A1 MAN1C1 MANBAL MANF MAP1A MAP1B MAP2K2 MAP2K3 MAP4 MAP7D1 MAPK6 MARCKS MARCKSL1 MARVELD1 MATN2 MBNL1 MBNL2 MCL1 MCM7 MCRIP1 MCRS1 MDFIC MDH2 MED13L MED21 MED25 MED30 MEDAG MEGF10 MEST METRNL MEX3C MFAP2 MFAP5 MFGE8 MGP MGST1 MGST3 MICOS13 MICU1 MICU2 MID1IP1 MIF MIF4GD MINDY2 MIPEP MIX23 MLIP MMP14 MMP15 MMP2 MNAT1 MOB1B MOB2 MOB4 MORF4L1 MPRIP MRC2 MRGPRF MRPL11 MRPL12 MRPL13 MRPL20 MRPL21 MRPL23 MRPL27 MRPL38 MRPL39 MRPL41 MRPL43 MRPL45 MRPL57 MRPL58 MRPL9 MRPS14 MRPS16 MRPS21 MRPS25 MRPS33 MRPS6 MSH6 MSN MSRA MSRB1 MT-ATP6 MT-CO1 MT-CO2 MT-ND1 MT-ND2 MT-ND4L MT-ND5 MT-ND6 MT2A MT3 MTCH2 MTDH MTF2 MTREX MTSS1 MXI1 MXRA8 MYADM MYC MYCBP MYF5 MYF6 MYL11 MYL12B MYMK MYO1C MYOC MYOD1 MYOF MYOG NAA10 NAA20 NACA NAP1L4 NBEAL1 NCALD NCAM1 NCBP2 NCOA1 NCOR2 NDFIP2 NDRG1 NDUFA10 NDUFA11 NDUFA2 NDUFA7 NDUFA8 NDUFAB1 NDUFB1 NDUFB10 NDUFB2 NDUFB3 NDUFB5 NDUFB6 NDUFB8 NDUFC1 NDUFC2 NDUFS2 NDUFS3 NDUFS4 NDUFS5 NDUFS6 NDUFS8 NDUFV2 NDUFV3 NEDD4L NES NET1 NFE2L1 NFIA NFIB NFIC NFIX NFKB2 NFKBIA NFKBIZ NHP2 NIBAN1 NID2 NIFK NIPBL NIPSNAP3A NKTR NME1 NME2 NOL3 NOP10 NOP56 NOP58 NOTCH3 NPAS2 NPDC1 NPM1 NPPC NPTN NPTXR NR3C1 NR4A1 NREP NRP1 NT5C NT5C3B NT5E NTAN1 NTHL1 NTN5 NUB1 NUCLEOLIN NUDC NUDCD3 NUDT22 NUDT3 NUMBL NUP214 NUTF2 NXT1 OAZ1 OAZ2 ODC1 ODF2 ODF2L OGN OLA1 OLFML2A OLFML2B OLFML3 OPTN OSTC OTULINL P4HA1 P4HB PA2G4 PABPN1 PACS1 PACSIN2 PAICS PAIP2 PAK1IP1 PAK2 PAK3 PAN3 PARD3 PARK7 PARM1 PARP1 PBRM1 PCBP2 PCBP4 PCNA PCOLCE PDCD10 PDCD4 PDCD5 PDCD7 PDE2A PDE6D PDIA6 PDK4 PDLIM2 PDLIM4 PDS5B PDZD8 PEA15 PEBP1 PEG10 PFDN2 PFDN6 PFN1 PGP PHB1 PHB2 PHLDB1 PIEZO1 PIK3R1 PIM3 PIN1 PITPNB PJA2 PKD2 PKDCC PKIA PLAT PLBD2 PLCB4 PLEC PLEKHA3 PLEKHO1 PLIN2 PLIN3 PLK2 PLP2 PLPP1 PLPP3 PLS3 PMF1 PMP22 PNO1 PODN POLR1E POLR1F POLR2E POLR2G POLR2I PON2 POPDC3 PPA1 PPDPF PPFIBP1 PPIC PPP1CA PPP1CB PPP1R10 PPP1R1B PPP1R35 PPP2R1A PPP2R3A PPP2R5C PPP2R5E PPTC7 PRCC PRDX1 PRDX2 PRDX4 PRELID1 PRELP PREX1 PRKAR1B PRMT1 PRPF18 PRR5 PRXL2B PSEN1 PSENEN PSMA6 PSMA7 PSMB4 PSMC6 PSMD14 PSMD2 PSMD6 PSME2 PSMG3 PSMG4 PTBP2 PTGDS PTGIS PTGR1 PTK2 PTMS PTOV1 PTPMT1 PTPN11 PTPN2 PTPN6 PTPRE PUF60 PUM1 PURB PUSL1 PXDN PXK PXN PYGL QDPR QKI RAB10 RAB11B RAB12 RAB31 RAB3IP RAB5A RAB8B RAC1 RACGAP1 RACK1 RAD50 RALA RALBP1 RALGPS2 RAMAC RAMP2 RAN RANBP1 RAP1A RAP1B RAP2B RAPSN RARRES2 RASD1 RASGEF1B RASSF4 RASSF8 RB1 RBBP6 RBFOX2 RBM24 RBM3 RBM38 RBM4 RBMS1 RBMX RBP4 RBPJ RCC1 RCC2 RCN2 RELA REM1 RESF1 RET REX1BD RGCC RHOBTB3 RHOC RHOJ RIF1 RLF RNASE4 RNASEH2B RNASEH2C RND1 RND3 RNF126 RNF135 RNF181 RNF19A RNF214 RNH1 RNMT RNPEPL1 RPA3 RPF1 RPL10 RPL10A RPL11 RPL12 RPL13 RPL13A RPL14 RPL15 RPL18 RPL18A RPL22L1 RPL24 RPL27 RPL27A RPL28 RPL29 RPL3 RPL35 RPL35A RPL36 RPL36A RPL3L RPL4 RPL5 RPL6 RPL7 RPL7A RPL8 RPLP0 RPLP2 RPS10 RPS11 RPS13 RPS14 RPS15A RPS17 RPS18 RPS19 RPS2 RPS21 RPS23 RPS26 RPS27A RPS28 RPS3 RPS3A RPS5 RPS6 RPS7 RPS8 RPS9 RPSA RRAGC RRAS RRAS2 RSL1D1 RTF2 RTKN RTN4 RUVBL1 RYK S100A10 S100A11 S100A13 S100A14 S100A2 S100A4 S100B S1PR1 SARNP SAT1 SBNO1 SC5D SCAF4 SCAND1 SCARB2 SCNM1 SCRIB SDAD1 SDC2 SDC4 SDHAF2 SEC11A SEC11C SEC14L1 SEC62 SECISBP2L SEH1L SELENOT SEMA6A SEPTIN2 SEPTIN4 SEPTIN6 SEPTIN7 SEPTIN9 SERBP1 SERF1A SERINC1 SERINC2 SERPINE1 SERPINF1 SERPING1 SERPINH1 SERTAD1 SERTAD3 SESTD1 SET SF3B3 SF3B5 SFRP4 SFRP5 SGCA SGCB SGCE SGMS1 SH3BGR SH3BGRL3 SH3GLB1 SH3YL1 SHC1 SIAH1 SIRT1 SIRT2 SIX2 SLC1A5 SLC20A1 SLC25A11 SLC25A24 SLC25A26 SLC25A28 SLC25A3 SLC25A4 SLC25A5 SLC25A6 SLC29A1 SLC35E4 SLC38A2 SLC44A2 SLC4A7 SLC75A1 SLCO4A1 SLK SMARCA4 SMARCA5 SMARCB1 SMARCC1 SMARCD2 SMC6 SMDT1 SNAI2 SNCA SNF8 SNRNP25 SNRNP40 SNRPB SNRPC SNRPD1 SNRPD2 SNRPD3 SNRPF SNRPN SNX17 SNX2 SNX4 SNX9 SOD1 SOD2 SORBS3 SOX4 SPAG9 SPARC SPARCL1 SPART SPATS2L SPCS3 SPG21 SPOCK2 SPON2 SPRY1 SPSB1 SPSB3 SPSB4 SPTAN1 SPTBN1 SRFBP1 SRI SRP14 SRPRA SRSF5 SRSF7 SS18 SSR3 SSR4 SSRP1 ST3GAL4 ST3GAL5 ST8SIA1 STAC3 STAM2 STAT3 STK24 STK25 STK38 STMN1 STMP1 STOM STX11 STX2 STX8 SUDS3 SUGT1 SULT1A1 SUMO3 SVBP SVIL SYF2 SYNC SYNCRIP SYNE1 SYNE2 SYTL2 TADA2A TAF10 TAGLN2 TALDO1 TANC1 TAX1BP3 TBCB TBL1XR1 TCEA1 TCEA2 TCF12 TDRD6 TFB2M TFDP2 TFG TFPI2 TGFB2 TGFBR3 TGIF1 TGM2 THBS1 THRA THY1 THYN1 TIMELESS TIMM10 TIMM13 TIMM17B TIMM44 TIMP2 TIMP3 TIPARP TLE4 TLE5 TLN1 TM2D1 TM4SF1 TM7SF2 TMA7 TMBIM1 TMBIM4 TMCO1 TMED4 TMEM109 TMEM11 TMEM126A TMEM131L TMEM170A TMEM204 TMEM223 TMEM256 TMEM263 TMEM41B TMEM43 TMEM47 TMEM65 TMOD3 TMSB10 TMSB4X TNFRSF12A TNFRSF1A TNIP1 TNNC1 TNNI1 TNNT3 TNS1 TNXB TOMM40 TOMM70 TOPORS TP53INP1 TPD52 TPM1 TPM4 TPRG1L TPRKB TPT1 TRA2B TRAF4 TRAPPC5 TRIM25 TRIM28 TRIM47 TRIM8 TRIO TRIP10 TRIP12 TRIR TRMT10C TRNAU1AP TRPT1 TSC22D1 TSC22D3 TSC22D4 TSG101 TSKU TSPAN5 TSPAN6 TSPAN7 TSPO TSR2 TSSC4 TTC1 TTLL7 TTYH2 TUBA1A TUBA1B TUBB4B TXN TXNDC17 TXNIP UBA52 UBALD1 UBALD2 UBB UBE2D2 UBE2E1 UBE2E3 UBE2F UBE2L3 UBE2N UBE2Q1 UBE2T UBFD1 UBL3 UBN1 UBR7 UBXN1 UBXN4 UCHL3 UGCG UGP2 UHRF1 ULK1 UQCC2 UQCR11 UQCRB UQCRC1 UQCRFS1 URB1 USE1 USP14 USP53 USP7 USP8 UTP18 UXT VAMP5 VAMP8 VAPA VASH2 VASP VAT1 VAV3 VCAN VCL VCP VDAC2 VGLL2 VIM VIRMA VKORC1 VMA21 VPS25 VPS29 VPS35 VPS4B VSIG10L VSTM4 WBP2 WBP4 WDR1 WDR74 WIPI2 WRNIP1 XPO1 YBX1 YES1 YPEL3 YTHDC1 YTHDF2 YWHAE ZBTB1 ZBTB18 ZC3H10 ZCCHC17 ZFAND2A ZFAND5 ZFAND6 ZFP36 ZFP36L2 ZFYVE21 ZMIZ1 ZMYND11 ZNF106 ZNF609 ZNHIT1 ZYX
Column: JCSM-14-2152-s001.xlsx-Table_S5-gene
Caption: their diversity, MCs were further separated into six clusters (MC C1–C6) (Figure 4A; Table **S5**)  Table S5. DEGs among all MC clusters  Click here for additional data file

Paper: PMC10570087 (part 1 of 3)
